Paper: PMC12240999
Source: Rummagene, which extracts columns of genes from supplementary tables. Genes are given as human symbols even where the study used another organism, and not in the table's order.

Column: fnagi-17-1616390.nxml-Table_1-Protein
Genes (5): C3, HPRT1, IL6, TNF, TREM2
